Source: Rummagene, which extracts columns of genes from supplementary tables. Genes are given as human symbols even where the study used another organism, and not in the table's order.

Genes (13): APCDD1L CAMK2N2 TNRC6C CRLF1 CTHRC1 TNC SCD ECE1 MMP14 VCAN PTPRU ALDH1A3 COL1A1
Column: 6686998.f1.docx-0-Gene
Caption: All primer and siRNA sequences can be found in Supplementary Table 1  Click here for additional data file

Genes (12): ALDH1A3 CRLF1 COL1A1 PTPRU CAMK2N2 TNC MMP14 VCAN CTHRC1 ECE1 SCD APCDD1L
Column: IJE2021-6686998.nxml--Gene_symbol
Caption: of 12 potential target genes and the clinicopathological features of PTC using TCGA data (**Table 4**)  The association between potential target genes and clinicopathological features of PTCSCDCRLF1APCDD1LCTHRC1PTPRUALDH1A3VCANTNCECE1COL1A1CAMK2N2MMP14

Paper: PMC7867448
